Gene lists read by software from the paper's tables and supplementary files (Rummagene). Names were converted to human gene symbols, whatever the organism studied; row order is not kept.

Genes (722): A4GALT, A4GNT, AACS, AARS1, AASDH, AASDHPPT, AASS, ABCA1, ABCA3, ABCA4, ABCA8, ABCB1, ABCB4, ABCC1, ABCC11, ABCC2, ABCC3, ABCC4, ABCC5, ABCD1, ABCD2, ABCD3, ABCG2, ABCG5, ABHD12, ABHD6, ABO, ACAA1, ACAA2, ACACB, ACAD10, ACAD9, ACADL, ACADM, ACADS, ACADSB, ACADVL, ACE2, ACER2, ACHE, ACLY, ACOT1, ACOT2, ACOT4, ACOT7, ACOT8, ACOX1, ACOX2, ACOX3, ACP2, ACP3, ACP5, ACSBG2, ACSL1, ACSL3, ACSL4, ACSL5, ACSL6, ACSM1, ACSS1, ACSS2, ACY1, ACY3, ACYP1, ACYP2, ADA, ADH1C, ADH4, ADH5, ADK, ADPGK, ADPRH, ADSL, ADSS1, AGA, AGK, AGMAT, AGPS, AHCYL1, AKR1A1, AKR1B1, AKR1C3, AKR7A2, ALAS2, ALB, ALDH18A1, ALDH1A1, ALDH1A2, ALDH1A3, ALDH1B1, ALDH1L1, ALDH2, ALDH3A1, ALDH3A2, ALDH3B1, ALDH3B2, ALDH4A1, ALDH6A1, ALDH7A1, ALDH9A1, ALG1, ALG11, ALG12, ALG13, ALG2, ALG5, ALOX12, ALOX15, ALOX15B, ALOX5, AMD1, AMDHD2, AMPD3, AMT, ANPEP, ANXA3, AOC2, AOX1, APOB, APOC1, APOE, APRT, AQP9, ARG1, ARG2, ART3, ART5, ASAH1, ASNS, ASRGL1, ASS1, ATP10A, ATP11A, ATP11C, ATP1B3, ATP6V1E2, ATP8B1, ATP8B2, B3GALNT1, B3GALT2, B3GALT4, B3GALT5, B3GALT6, B3GAT2, B3GNT3, B3GNT4, B3GNT5, B3GNT8, B4GALNT1, B4GALT1, B4GALT2, B4GALT3, B4GALT4, B4GALT5, B4GALT6, B4GALT7, BBOX1, BCHE, BCKDHB, BDH1, BHMT, BLVRA, BLVRB, BMP1, BPNT1, BRSK2, BTD, C1GALT1, CAD, CARNS1, CARS2, CAT, CBS, CD38, CDA, CDIPT, CEL, CEPT1, CERK, CES2, CHDH, CHIT1, CHKA, CHPF, CHPF2, CHPT1, CHST1, CHST12, CHST13, CHST14, CHST2, CHST3, CHST4, CHST5, CHST7, CHSY1, CHSY3, CLTRN, CLYBL, CMAS, COASY, COMT, COMTD1, COQ2, COQ3, COQ5, CPS1, CPT1A, CPT2, CRAT, CRLS1, CROT, CS, CTPS2, CTSA, CTSF, CTSH, CYB5D1, CYB5R2, CYP17A1, CYP19A1, CYP1B1, CYP21A2, CYP24A1, CYP27A1, CYP2A6, CYP2C8, CYP2D6, CYP2E1, CYP2J2, CYP2S1, CYP2U1, CYP3A4, CYP3A5, CYP4A11, CYP4F12, CYP4F3, CYP4V2, CYP8B1, DAD1, DARS1, DBT, DCK, DDC, DDO, DECR2, DEGS1, DERA, DGUOK, DHCR24, DHFR, DHODH, DMGDH, DNMT3A, DPAGT1, DPEP2, DPM2, DPYS, DPYSL3, DTYMK, DUSP9, EARS2, ECHS1, EHHADH, EHMT2, ELOVL6, ENGASE, ENPP1, ENPP3, ENPP4, ENPP6, ENTPD1, ENTPD3, ENTPD4, ENTPD5, ENTPD8, ESD, ETFB, EXT2, EXTL1, EXTL2, EXTL3, FAAH, FADS1, FADS2, FAH, FAM20B, FARS2, FASN, FBP1, FCSK, FDPS, FGGY, FH, FHIT, FOLH1, FPGS, FTCD, FUCA1, FUCA2, FUT1, FUT2, FUT3, FUT4, FUT6, FUT8, FUT9, GAA, GAD1, GALC, GALK2, GALNS, GALNT11, GANC, GBGT1, GCDH, GCLC, GCNT1, GCNT2, GCNT3, GDE1, GFPT1, GFUS, GGCT, GGH, GGPS1, GGT1, GK, GLA, GLB1, GLO1, GLS2, GLYCTK, GM2A, GMDS, GMPPA, GMPPB, GMPR2, GMPS, GNE, GNMT, GNPAT, GNPDA2, GOT1, GOT2, GPAM, GPAT2, GPAT4, GPCPD1, GPD1, GPD2, GPX1, GPX8, GRHPR, GRK3, GSR, GSS, GSTA1, GSTA4, GSTM3, GSTM5, GSTO2, GSTP1, GSTT2, GUSB, GYG1, GYG2, H6PD, HACL1, HADH, HADHA, HADHB, HAGH, HAGHL, HAL, HARS1, HAS1, HAS3, HDC, HEXA, HEXB, HGD, HIF1AN, HK1, HK2, HK3, HLCS, HMGCR, HMOX1, HMOX2, HNMT, HPRT1, HS2ST1, HS6ST3, HSD17B10, HSD17B2, HSD17B3, HSD17B4, HSD17B6, HSD17B7, HSD17B8, HSD3B7, IARS1, ICMT, IDH3B, IDO1, IL4I1, IMPA1, IMPDH1, INMT, INVS, IPMK, ITCH, ITPA, ITPK1, ITPKB, IVD, KARS1, KHK, KMO, KYAT1, KYNU, L2HGDH, LARS2, LCAT, LCT, LDHD, LIAS, LIPA, LIPC, LIPT1, LIPT2, LPCAT1, LPCAT3, LPCAT4, LPIN1, LTC4S, MAN1A1, MAN1A2, MAN1B1, MAN1C1, MAN2A1, MAN2B1, MANBA, MAOA, MAOB, MAP2K7, MAT2B, ME1, ME2, MGAM, MGAT1, MGAT2, MGAT3, MGAT4B, MGAT5, MGLL, MGST1, MIF, MIOX, MOCS2, MOXD1, MPST, MTAP, MTHFD1, MTHFD1L, MTHFS, MTR, MVD, MVK, MYLK3, NDST2, NDUFAB1, NDUFV2, NEU1, NEU3, NME4, NME6, NMT1, NNMT, NNT, NOS2, NQO1, NSD2, NSDHL, NT5C, NT5E, NT5M, NUDT12, NUDT2, NUDT5, NUDT9, ODC1, OGDH, OPLAH, OXCT1, P4HA2, P4HA3, P4HB, PAFAH1B3, PAK2, PANK1, PANK2, PANK3, PAPSS1, PAPSS2, PC, PCCB, PCK1, PCYT1B, PCYT2, PDE10A, PDE11A, PDE8A, PDE9A, PDHB, PDHX, PDK2, PDXK, PDXP, PEMT, PFAS, PFKFB4, PFKL, PFKM, PGAP1, PGD, PGLS, PGM2L1, PGP, PGS1, PHEX, PHGDH, PHKG1, PHOSPHO1, PHYH, PI4KA, PIGM, PIGQ, PIGY, PIK3C2A, PIK3C2B, PIK3C3, PIK3CD, PIK3R1, PIK3R2, PIP4K2C, PIP5K1A, PIP5K1B, PIP5K1C, PIP5KL1, PIPOX, PKLR, PLA2G4A, PLA2G7, PLD1, PLG, PLOD3, PLPP1, PMVK, PNMT, PNP, PNPO, PNPT1, PPAT, PPCS, PPIP5K1, PPP1R3B, PRDX2, PRDX3, PRODH, PSAT1, PTGR3, PTGS1, PTGS2, PYCR1, PYGL, QDPR, QPRT, RARS1, RBKS, RFK, RIMKLA, RIMKLB, RRM1, RRM2, RRM2B, SARDH, SCARB1, SCD, SCD5, SCLY, SDHA, SDS, SDSL, SEC11A, SEPHS1, SETD2, SETD7, SGPL1, SGPP1, SHMT1, SHMT2, SIAE, SLC10A1, SLC13A3, SLC15A1, SLC15A2, SLC15A4, SLC16A1, SLC18A2, SLC1A2, SLC1A3, SLC1A4, SLC1A5, SLC1A7, SLC22A13, SLC22A4, SLC22A5, SLC23A1, SLC25A1, SLC25A13, SLC25A19, SLC25A2, SLC25A21, SLC25A6, SLC27A1, SLC27A2, SLC27A3, SLC27A4, SLC27A5, SLC27A6, SLC28A1, SLC28A2, SLC28A3, SLC29A2, SLC35A2, SLC35A3, SLC36A1, SLC37A1, SLC38A1, SLC38A3, SLC38A4, SLC38A5, SLC3A1, SLC3A2, SLC47A2, SLC5A1, SLC5A6, SLC6A12, SLC6A14, SLC6A20, SLC6A6, SLC6A7, SLC7A1, SLC7A10, SLC7A11, SLC7A5, SLC7A6, SLC7A7, SLC7A8, SLC7A9, SLCO1A2, SMPD2, SMPD3, SMPD4, SORD, SPHK1, SPHK2, SPR, SPTLC2, SRD5A2, SRM, ST3GAL1, ST3GAL2, ST3GAL3, ST3GAL4, ST3GAL5, ST3GAL6, ST6GAL1, ST8SIA1, ST8SIA4, SULT1A1, SULT1A2, SULT1A3, SULT1B1, SULT1C2, SULT1E1, SULT2B1, SULT4A1, TARS3, TFRC, THNSL1, TK1, TK2, TMEM91, TMLHE, TPK1, TPO, TPP1, TREX1, TXN, TXN2, TXNRD1, UAP1, UCK1, UCKL1, UGCG, UGDH, UGT2B15, UGT8, UMPS, UPB1, UPRT, UST, UXS1, VARS1, WARS2, XDH, XYLB, XYLT2, YARS2
Column: 41422_2022_614_MOESM12_ESM.xlsx-Table_S8-Unnamed_2
Caption: a total of 594 polar metabolites and 1944 lipids (Fig. 1c; Supplementary information, Tables **S1**)  Supplementary Tables

Genes (24): ANK2, ATR, BRCA1, BRCA2, CACNA1E, CSMD3, DNAH14, ERBB2, ERBB3, FASN, FOXA1, JAK1, KMT2C, MIA3, MTRR, N4BP2, PIK3CA, PTEN, PXDNL, RYR2, SPAG17, SPHKAP, TNR, TP53
Column: 41422_2022_614_MOESM12_ESM.xlsx-Table_S9-Unnamed_2
Caption: a total of 594 polar metabolites and 1944 lipids (Fig. 1c; Supplementary information, Tables **S1**)  Supplementary Tables

Genes (26): ATAD2, BRCA2, BRIP1, BUB1B, CCNE1, CDKN2A, CTSS, EGFR, ESR1, FGFR2, FOXA1, FRMPD2, GATA3, GRIA2, HRNR, IGF1R, NEK2, NTRK3, PDGFRA, PIK3R1, PREX2, PTGFR, PTPN22, SMAD3, TBX3, USH2A
Column: 41422_2022_614_MOESM12_ESM.xlsx-Table_S10-Unnamed_2
Caption: a total of 594 polar metabolites and 1944 lipids (Fig. 1c; Supplementary information, Tables **S1**)  Supplementary Tables

Paper: PMC9061756
